Paper: PMC3575025
Source: Rummagene, which extracts columns of genes from supplementary tables. Genes are given as human symbols even where the study used another organism, and not in the table's order.

Column: v1.xml-Table_1-Receptor
Genes (8): TLR4, TLR2, TLR9, ARCN1, TLR8, TLR7, TLR5, TLR10
